Source: Rummagene, which extracts columns of genes from supplementary tables. Genes are given as human symbols even where the study used another organism, and not in the table's order.

Genes (199): ABCA13 ABCB4 ABLIM3 ACOT1 ACOT4 ACSM6 ADORA2B AHI1 ALAS2 AMHR2 ANK1 APBA1 ARG2 ARHGEF12 ARHGEF4 ARHGEF7 ATP11C ATP2A1 ATP2C2 ATP8B4 AXIN2 BACH2 BATF3 BCL7A BSX CA1 CACNA2D3 CACNB2 CACNB4 CACNG6 CALD1 CAV2 CCDC50 CD1C CD3D CD79A CD86 CDKN1C CEP83 CLTCL1 CMTM4 CMTM5 COL1A2 COLGALT2 CR2 CTNNAL1 CTNS CTSA CYP7A1 DDX51 DNAJB4 DYRK3 E2F5 EGF ENTPD6 EPHA1 EPHA4 ERBB2 ERCC6L EXTL2 FAM3C FCRLA FRMD8 FSTL1 FZD5 FZD9 GATA3 GDF7 GEM GLIS3 GNAO1 GPC1 GPR18 GPR63 GRM7 GYPB H1-0 H1-2 H2AC17 H2AC18 H2AC20 H2AC21 H2AJ H2BC21 H3C14 HLA-DQB1 HSPA8 HTRA1 ID3 IFNLR1 IGDCC3 IGFBP3 IL1R1 IL23A IMPDH1 ITGB5 KAZN KIAA0319 LARGE1 LIN7A LIN9 LRRC26 MAP3K20 MARCHF9 MAT1A MCM7 ME1 MME MMP7 MMRN1 MPIG6B NBL1 NDST1 NKD1 NOC4L NRGN NT5M NUP35 OAS2 ODF2 ORC5 ORM2 OSBP2 OSBPL10 PADI4 PASK PAX5 PCOLCE2 PCSK6 PDE11A PDE4C PGM5 PHLPP2 PI3 PIAS2 PIKFYVE PLAAT1 PLD1 PLXNA1 PMP22 PPM1K PPM1L PRDM13 PTGDS PTGES PTPDC1 QSOX1 RAB27A RAI14 RHCE RHD RHOBTB1 RLN2 RNF130 RNF217 RPL32 RRM2 SCARA3 SCARA5 SHMT1 SIAH2 SLC25A45 SLC2A5 SORBS3 SPIB SPRY1 SPTB SSTR4 STOM SYTL2 TCTN3 TFF3 TFPI TGFB1I1 TLR2 TMEM202 TMEM237 TMEM67 TNFRSF12A TNFRSF25 TPD52 TREML1 UBE2D1 VPREB3 VWF ZFP30 ZKSCAN8 ZNF100 ZNF124 ZNF165 ZNF233 ZNF239 ZNF331 ZNF420 ZNF571 ZNF681 ZNF831 ZNF92 ZPBP
Column: Table_5.XLSX-Sheet1-Unnamed_14; Table_5.XLSX-Sheet1-Unnamed_22
Caption: of the OMRGs consisted of 200 nodes and 336 edges (Figure 3A; Supplementary Table **5**)  Click here for additional data file

Genes (122): AIM2 ALPL ANPEP ARG1 ASGR2 ASPH AZU1 B3GNT5 BPI C1QB C1QC CA4 CACNA1E CAMK4 CAMP CCN2 CCR3 CCR4 CCR9 CD177 CD8B CEACAM6 CEACAM8 CNIH2 COL17A1 CR1 CRISP3 CTSG CXCL8 DEFA1 DEFA1B DEFA3 DEFA4 DYSF ELANE F5 FCER1A FCGR1A GAB2 GAS6 GJB6 GLUL GPER1 GPR183 GRB10 GZMB HBD HBE1 HK3 HP HPSE IL4 IL7 IRAK3 ITGA2B ITGB3 KIR2DL1 KIR3DL2 KLRC2 KLRC3 KLRD1 KLRF1 LCK LCN2 LILRA5 LLGL2 LRRN3 LTF MAP2K6 MAPK14 MATK MB MMP9 MPO MS4A3 MUC1 MYL9 MYOM2 NLRC4 NOG NRG1 NTSR1 OLFM4 OLR1 OMG ORM1 P2RY10 PDGFD PGLYRP1 PIWIL4 PLAU PLOD2 PPARG PRKAR1B PROS1 PRTN3 RASGRP4 RETN RGMB RGS1 RNASE2 RNASE3 S100A12 SELP SERPINB10 SGCE SLC11A1 SLC1A3 SLC22A1 SLPI SMARCD3 SOCS3 STAB1 SUCNR1 TCF7 TCN1 TDRD9 TLR5 TNNT1 TRIM9 VCAN VPREB1
Column: Table_4.XLSX-Sheet1-Unnamed_14; Table_4.XLSX-Sheet1-Unnamed_22
Caption: the SARGs was constructed with 123 nodes and 312 edges (Figure 2A; Supplementary Table **4**)  Click here for additional data file

Genes (742): AADACL3 ABCA13 ABCB1 ABCB4 ABCC2 ABLIM1 ABLIM3 ACKR2 ACOT1 ACOT4 ACSM4 ACSM6 ADAMTSL2 ADAMTSL4 ADCY5 ADCY8 ADM ADORA2B AFF3 AGAP1 AGBL4 AHI1 AIM2 AK5 AKR1C3 AKR1C4 ALAS2 ALPL AMHR2 ANK1 ANKDD1A ANKRD22 ANKRD33 ANKRD34B ANKRD9 ANPEP ANXA3 APBA1 APLF APLP2 APOBR AQP10 ARG1 ARG2 ARHGEF12 ARHGEF37 ARHGEF4 ARHGEF7 ARL4A ARL6 ARRDC2 ARRDC3 ARSK ASB17 ASGR2 ASPH ATP11C ATP2A1 ATP2C2 ATP8B4 AXIN2 AZU1 B3GNT5 BACH2 BATF3 BBOF1 BCAR3 BCL2L15 BCL7A BEND5 BEX1 BMX BNC2 BNIP1 BPI BPIFB6 BSX C1QB C1QC C9orf72 CA1 CA12 CA4 CACNA1A CACNA1E CACNA2D3 CACNB2 CACNB4 CACNG6 CADPS2 CALD1 CAMK4 CAMP CAPN11 CAPN13 CARMIL1 CARNMT1 CASP5 CAV2 CBS CC2D2B CCDC144A CCDC50 CCN2 CCR3 CCR4 CCR9 CCRL2 CD177 CD1C CD248 CD3D CD79A CD86 CD8B CDC42BPA CDC6 CDHR3 CDIN1 CDK10 CDK15 CDK18 CDK5RAP2 CDKN1C CEACAM1 CEACAM6 CEACAM8 CEP83 CETP CFAP299 CHIA CHST10 CHSY3 CLEC4D CLEC5A CLIC3 CLIC6 CLMB CLRN1 CLTCL1 CMKLR1 CMTM1 CMTM4 CMTM5 CNIH2 CNTNAP2 COA1 COCH COL17A1 COL1A2 COLGALT2 COX18 CPLANE1 CPNE1 CR1 CR2 CREB3L3 CREG1 CRIP2 CRISP3 CSNK2A1 CT47A6 CT55 CTNNAL1 CTNS CTSA CTSG CXCL8 CYP7A1 CYSTM1 CYYR1 DCDC2B DCN DDX51 DEFA1 DEFA1B DEFA3 DEFA4 DISP2 DKK3 DNAH9 DNAJB4 DNAJB7 DNASE1L3 DNMT3L DOK3 DRC2 DSC1 DTHD1 DYRK3 DYSF E2F5 EBAG9 EDAR EEIG1 EGF ELANE ELP6 ENTPD6 EPHA1 EPHA4 ERBB2 ERCC6L EVA1A EXTL2 EYA1 F5 FAH FAIM FAM13A FAM177B FAM20A FAM20C FAM3C FBLN5 FBP2 FBXO7 FCER1A FCGR1A FCRL6 FCRLA FGF21 FGFBP2 FIGNL2 FLVCR2 FMNL3 FOLR3 FRMD8 FSTL1 FZD5 FZD9 GAB2 GAS2L1 GAS2L3 GAS6 GASK1B GATA3 GCSAM GDF7 GEM GFM2 GGN GGT1 GJB6 GLIS3 GLUL GNAO1 GNAS GNLY GOLGA7B GPC1 GPER1 GPR135 GPR141 GPR174 GPR18 GPR183 GPR63 GPR68 GPR84 GRAP GRB10 GRM3 GRM7 GYG1 GYPB GZMB GZMH H1-0 H1-2 H2AC17 H2AC18 H2AC20 H2AC21 H2AJ H2BC21 H3C14 HBD HBE1 HEMGN HGD HIF3A HK3 HLA-DQB1 HOMER3 HOXA10 HOXA9 HP HPN HPSE HRG HRK HSD17B3 HTR3A HTRA1 ID3 IFNLR1 IGDCC3 IGFBP3 IL1R1 IL23A IL36A IL4 IL7 IMPDH1 INSC IRAK3 IRX3 ITGA2B ITGB3 ITGB5 ITM2A ITPKA KANK2 KAZN KCNE1 KCNH3 KCNMB2 KDM4B KIAA0319 KIF1B KIR2DL1 KIR2DL5A KIR2DL5B KIR2DS3 KIR3DL1 KIR3DL2 KIR3DL3 KLF14 KLHDC8B KLHDC9 KLHL34 KLRC1 KLRC2 KLRC3 KLRD1 KLRF1 KNOP1 KREMEN1 KRT73 LARGE1 LBH LCK LCLAT1 LCN2 LGALSL LILRA3 LILRA5 LIN7A LIN9 LLGL2 LONRF3 LRRC26 LRRC75B LRRCC1 LRRN3 LSP1 LSR LTF MAN1C1 MAOB MAP2K6 MAP3K20 MAPK14 MARCHF9 MARCO MAST4 MAT1A MATK MATN2 MB MBNL3 MCEMP1 MCM7 MCTP1 ME1 METTL18 METTL9 MGST1 MIER3 MINDY4 MITF MKX MME MMP7 MMP9 MMRN1 MOCS2 MPIG6B MPO MRFAP1L1 MROH7 MRPL43 MRTFB MS4A3 MS4A4A MSRB3 MTUS1 MUC1 MYBPH MYL9 MYO10 MYO1B MYO7B MYOM2 NAIP NALF1 NBL1 NDST1 NDUFAF3 NDUFAF4 NECTIN2 NFATC2IP NFIX NIBAN2 NIPAL4 NKD1 NLRC4 NME8 NMT2 NMUR1 NOC4L NOG NOM1 NOX4 NRG1 NRGN NRTN NSUN7 NT5M NTSR1 NUDT4B NUP35 OAS2 ODAD4 ODF2 OLFM2 OLFM4 OLR1 OMG OPLAH OPRL1 OR10A5 OR2G6 OR2L2 OR2T29 OR4D11 OR4X2 OR5B3 OR6T1 ORC5 ORM1 ORM2 OSBP2 OSBPL10 OSGEPL1 P2RY10 PADI4 PANK1 PANK2 PAQR6 PARM1 PASK PAX5 PCDH11X PCDHB16 PCOLCE2 PCSK2 PCSK6 PDCL2 PDE11A PDE1B PDGFD PDLIM7 PEX3 PFKFB2 PGA3 PGLYRP1 PGM5 PHLDB2 PHLPP2 PI3 PIAS2 PIKFYVE PIP4K2B PIWIL2 PIWIL4 PLAAT1 PLAU PLB1 PLD1 PLIN5 PLOD2 PLPP1 PLVAP PLXNA1 PLXNB1 PMEPA1 PMP22 PNLIPRP2 PNPLA1 PPARG PPIC PPM1K PPM1L PPM1N PPP2R2B PPP6R2 PRDM11 PRDM13 PRG2 PRKAR1B PROS1 PRSS23 PRTN3 PRUNE2 PSG6 PTGDR PTGDS PTGES PTGR1 PTH PTPDC1 PTPN21 PTPRD PTPRS QSOX1 RAB13 RAB27A RAB30 RAB7B RAI14 RAP1GAP RASGRP4 RASSF1 RBM4 RBM41 RETN RETREG1 RFC3 RGL4 RGMB RGS1 RHBG RHCE RHD RHOBTB1 RLN2 RNASE2 RNASE3 RNF130 RNF217 RPL32 RPL3L RPS27L RRM2 RSPH9 RTKN2 S100A12 S100P S1PR5 SAG SAMD14 SAMD3 SCARA3 SCARA5 SCARF2 SCML4 SDCBP2 SDHAF1 SELENOK SELENOM SELP SERPINB10 SERPINC1 SERPINF1 SGCE SGPP1 SH2D1B SH2D4B SH3BGRL SHISA2 SHMT1 SHOC1 SIAH2 SIGLEC1 SIGLEC5 SIRPD SIRPG SIRT4 SLC11A1 SLC16A10 SLC1A3 SLC22A1 SLC22A16 SLC22A2 SLC22A9 SLC25A26 SLC25A30 SLC25A45 SLC25A53 SLC26A8 SLC2A5 SLC6A9 SLC7A2 SLC7A5 SLC8A1 SLPI SMAGP SMARCD3 SMG1 SMPDL3A SNTG1 SNX7 SOCS3 SOFU1 SORBS2 SORBS3 SORT1 SPATA31C2 SPIB SPIN2B SPINT1 SPP1 SPRR2G SPRY1 SPTB SRI SSTR4 STAB1 STAP1 STOM STOX2 STRBP SUCNR1 SYF2 SYN2 SYT10 SYTL2 TACSTD2 TARP TAS1R2 TCEA1 TCF7 TCN1 TCN2 TCTN3 TDP1 TDRD9 TECPR2 TEX14 TEX9 TFF3 TFPI TGFB1I1 TGM3 THAP4 TLCD4 TLE2 TLR2 TLR5 TMEM119 TMEM121B TMEM139 TMEM144 TMEM151A TMEM156 TMEM158 TMEM176A TMEM176B TMEM202 TMEM237 TMEM45B TMEM54 TMEM67 TMIGD2 TMPRSS5 TMSB15A TMT1B TMTC1 TNFRSF12A TNFRSF25 TNNT1 TOX TP53AIP1 TP53I3 TPD52 TPPP3 TRAT1 TREML1 TRIM61 TRIM9 TSPAN3 TSPAN9 TSPYL5 UBAP1L UBE2D1 UBE2V1 UBE3D UGT1A10 UPB1 USP53 VCAN VCY VNN1 VPREB1 VPREB3 VSIG1 VSIG8 VWF WFIKKN1 XG XK XKR3 XKR7 ZDHHC19 ZDHHC21 ZFP30 ZFP37 ZKSCAN8 ZNF100 ZNF107 ZNF124 ZNF165 ZNF233 ZNF239 ZNF268 ZNF302 ZNF331 ZNF347 ZNF365 ZNF420 ZNF567 ZNF571 ZNF679 ZNF681 ZNF71 ZNF761 ZNF831 ZNF92 ZPBP ZXDA
Column: Table_1.XLSX-DGEs-Unnamed_8
Caption: In the present study, a total number of 785 DEGs (Supplementary Table **1**)  Click here for additional data file

Genes (558): AADACL3 ABCA13 ABCB4 ABLIM1 ABLIM3 ACOT1 ACOT4 ACSM6 ADORA2B AFF3 AHI1 AIM2 ALAS2 ALPL AMHR2 ANK1 ANKRD22 ANKRD33 ANKRD34B ANKRD9 ANPEP ANXA3 APBA1 AQP10 ARG1 ARG2 ARHGEF12 ARHGEF37 ARHGEF4 ARHGEF7 ARSK ASGR2 ASPH ATP11C ATP2A1 ATP2C2 ATP8B4 AXIN2 AZU1 B3GNT5 BACH2 BATF3 BBOF1 BCAR3 BCL2L15 BCL7A BEND5 BEX1 BMX BNIP1 BPI BSX C1QB C1QC C9orf72 CA1 CA4 CACNA1E CACNA2D3 CACNB2 CACNB4 CACNG6 CADPS2 CALD1 CAMK4 CAMP CAPN11 CARMIL1 CAV2 CCDC50 CCN2 CCR3 CCR4 CCR9 CCRL2 CD177 CD1C CD248 CD3D CD79A CD86 CD8B CDHR3 CDIN1 CDK10 CDK18 CDKN1C CEACAM1 CEACAM6 CEACAM8 CEP83 CETP CFAP299 CHIA CLEC5A CLIC3 CLIC6 CLMB CLTCL1 CMKLR1 CMTM1 CMTM4 CMTM5 CNIH2 CNTNAP2 COCH COL17A1 COL1A2 COLGALT2 COX18 CPLANE1 CPNE1 CR1 CR2 CREG1 CRIP2 CRISP3 CT55 CTNNAL1 CTNS CTSA CTSG CXCL8 CYP7A1 CYSTM1 CYYR1 DCDC2B DDX51 DEFA1 DEFA1B DEFA3 DEFA4 DKK3 DNAH9 DNAJB4 DNASE1L3 DRC2 DYRK3 DYSF E2F5 EBAG9 EDAR EEIG1 EGF ELANE ELP6 ENTPD6 EPHA1 EPHA4 ERBB2 ERCC6L EXTL2 F5 FAH FAIM FAM13A FAM177B FAM20A FAM3C FCER1A FCGR1A FCRL6 FCRLA FGFBP2 FIGNL2 FMNL3 FOLR3 FRMD8 FSTL1 FZD5 FZD9 GAB2 GAS2L1 GAS6 GASK1B GATA3 GCSAM GDF7 GEM GJB6 GLIS3 GLUL GNAO1 GOLGA7B GPC1 GPER1 GPR135 GPR141 GPR174 GPR18 GPR183 GPR63 GPR84 GRB10 GRM7 GYG1 GYPB GZMB H1-0 H1-2 H2AC17 H2AC18 H2AC20 H2AC21 H2AJ H2BC21 H3C14 HBD HBE1 HIF3A HK3 HLA-DQB1 HOMER3 HOXA10 HOXA9 HP HPN HPSE HRK HTR3A HTRA1 ID3 IFNLR1 IGDCC3 IGFBP3 IL1R1 IL23A IL4 IL7 IMPDH1 INSC IRAK3 IRX3 ITGA2B ITGB3 ITGB5 ITM2A ITPKA KANK2 KAZN KIAA0319 KIF1B KIR2DL1 KIR2DL5A KIR2DL5B KIR3DL2 KLHDC8B KLHL34 KLRC2 KLRC3 KLRD1 KLRF1 KNOP1 KREMEN1 KRT73 LARGE1 LBH LCK LCN2 LGALSL LILRA3 LILRA5 LIN7A LIN9 LLGL2 LONRF3 LRRC26 LRRC75B LRRCC1 LRRN3 LSP1 LSR LTF MAN1C1 MAOB MAP2K6 MAP3K20 MAPK14 MARCHF9 MAT1A MATK MATN2 MB MCEMP1 MCM7 MCTP1 ME1 METTL18 METTL9 MGST1 MIER3 MINDY4 MKX MME MMP7 MMP9 MMRN1 MOCS2 MPIG6B MPO MRFAP1L1 MROH7 MRPL43 MRTFB MS4A3 MS4A4A MSRB3 MTUS1 MUC1 MYL9 MYO1B MYO7B MYOM2 NBL1 NDST1 NDUFAF3 NDUFAF4 NFIX NKD1 NLRC4 NMT2 NOC4L NOG NOM1 NRG1 NRGN NSUN7 NT5M NTSR1 NUDT4B NUP35 OAS2 ODF2 OLFM2 OLFM4 OLR1 OMG OPLAH OR10A5 OR2T29 OR4D11 OR6T1 ORC5 ORM1 ORM2 OSBP2 OSBPL10 OSGEPL1 P2RY10 PADI4 PANK1 PANK2 PAQR6 PARM1 PASK PAX5 PCOLCE2 PCSK6 PDE11A PDGFD PDLIM7 PEX3 PFKFB2 PGLYRP1 PGM5 PHLDB2 PHLPP2 PI3 PIAS2 PIKFYVE PIWIL2 PIWIL4 PLAAT1 PLAU PLB1 PLD1 PLOD2 PLXNA1 PMEPA1 PMP22 PNLIPRP2 PNPLA1 PPARG PPIC PPM1K PPM1L PPP6R2 PRDM13 PRG2 PRKAR1B PROS1 PRSS23 PRTN3 PRUNE2 PSG6 PTGDS PTGES PTPDC1 QSOX1 RAB13 RAB27A RAB30 RAI14 RAP1GAP RASGRP4 RBM4 RETN RETREG1 RGL4 RGMB RGS1 RHCE RHD RHOBTB1 RLN2 RNASE2 RNASE3 RNF130 RNF217 RPL32 RRM2 RTKN2 S100A12 S100P SAMD14 SAMD3 SCARA3 SCARA5 SCML4 SDHAF1 SELENOK SELP SERPINB10 SERPINF1 SGCE SH2D1B SH2D4B SH3BGRL SHISA2 SHMT1 SIAH2 SIGLEC1 SIGLEC5 SIRPD SIRPG SIRT4 SLC11A1 SLC16A10 SLC1A3 SLC22A1 SLC22A16 SLC25A26 SLC25A45 SLC26A8 SLC2A5 SLC6A9 SLC7A2 SLC7A5 SLC8A1 SLPI SMAGP SMARCD3 SMPDL3A SNX7 SOCS3 SOFU1 SORBS2 SORBS3 SORT1 SPATA31C2 SPIB SPIN2B SPRY1 SPTB SSTR4 STAB1 STAP1 STOM STOX2 STRBP SUCNR1 SYN2 SYT10 SYTL2 TACSTD2 TCF7 TCN1 TCTN3 TDP1 TDRD9 TECPR2 TFF3 TFPI TGFB1I1 TGM3 THAP4 TLCD4 TLE2 TLR2 TLR5 TMEM121B TMEM139 TMEM144 TMEM156 TMEM158 TMEM176B TMEM202 TMEM237 TMEM45B TMEM54 TMEM67 TMIGD2 TMSB15A TMT1B TNFRSF12A TNFRSF25 TNNT1 TOX TPD52 TPPP3 TREML1 TRIM61 TRIM9 TSPAN3 TSPAN9 TSPYL5 UBAP1L UBE2D1 UGT1A10 UPB1 VCAN VNN1 VPREB1 VPREB3 VWF XK XKR3 ZDHHC19 ZDHHC21 ZFP30 ZKSCAN8 ZNF100 ZNF124 ZNF165 ZNF233 ZNF239 ZNF302 ZNF331 ZNF420 ZNF571 ZNF679 ZNF681 ZNF71 ZNF761 ZNF831 ZNF92 ZPBP ZXDA
Column: Table_1.XLSX-SARGs_OMRGs-Unnamed_2
Caption: In the present study, a total number of 785 DEGs (Supplementary Table **1**)  Click here for additional data file

Genes (29): AZU1 CAMP CD79A CD86 CEACAM8 CTSG CXCL8 DEFA4 EGF ELANE ERBB2 GNAO1 H2AC20 H2BC21 HSPA8 IL4 IL7 LCK MAPK14 MMP9 MPO PCSK6 PHLPP2 PIKFYVE SELP SLC11A1 TLR2 UBE2D1 VWF
Column: fmicb-09-01093.nxml--Gene_name
Caption: PPI network of the DEGs. The PPI network of the SARGs was constructed with 12**3**  The top 15 hub proteins identified in topological analysis of the PPI network of the SARGs and OMRGsIL8IL4MPOELANECAMPMMP9CTSGSLC11A1LCKDEFA4SELPCEACAM8MAPK14IL7AZU1PHLPP2EGFPIKFYVEHSPA8HIST2H2BEUBE2D1CD79AERBB2CD86MPP6PCSK6VWFGNAO1TLR2HIST2H2AC

Paper: PMC5982613
